Paper: PMC4814902 (part 1 of 3)
Source: Rummagene, which extracts columns of genes from supplementary tables. Genes are given as human symbols even where the study used another organism, and not in the table's order.

Column: srep23857.nxml--Gene
Caption: of mutation in drug resistant (PF2341066) cell lines as compare to sensitive cell lines (**Table 2**)  Gene showed most biased mutation (fraction of mutant cell lines is more in resistant than in sensitive cell lines) for each anticancer drugTotalSPENMLL3MAP3K1TP53TTNKRASMSH3LRP1BPDE4DIPNCOA3GPR112HSPA4CREB3L2CSMD3AAK1
Genes (15): SPEN, TP53, CREB3L2, ADGRG4, TTN, PDE4DIP, MAP3K1, NCOA3, KMT2C, AAK1, HSPA4, KRAS, LRP1B, MSH3, CSMD3

Column: srep23857-s1.xls-Table_S2-Unnamed_2
Caption: Supplementary Information
Genes (71): ALPK2, MAP3K4, CUBN, DNAH8, PDE4DIP, AAK1, CARD10, HIF1A, ARID1A, NOTCH4, LRP2, ASPH, UNC13C, PTEN, AKAP9, LRP1B, KAT6B, PDGFRB, NEK3, VRK2, NUAK1, GNRH1, VPS13B, KRAS, PIK3C2G, TTN, TRPS1, BTBD3, MED13L, TSC2, ATP13A5, TP53, SNX19, AKAP12, GNG11, PLCG1, CREB3L2, EPHA5, HORMAD1, CTBP2, C1QTNF12, SPEN, CCN1, MAML3, MAP3K14, RIF1, CLTCL1, KRT7, TG, OBSCN, CSMD3, KMT2C, NCOA3, ITPR2, GJA1, HSP90B1, HSPA4, MYLK, NLRP3, MUSK, SKP2, TFR2, BEX1, PLS3, MAP3K1, CHD1, MSH3, RPS6KL1, MAML2, ADGRG4, FMN2

Column: srep23857-s1.xls-Table_S3-Supplementary_Table_S3
Caption: Supplementary Information
Genes (29): MAPDA, ADH1A, UGT1A8, CYP1A2, FMO2, NOS1, GUK1, DPEP1, CYP4F2, CYP2C8, CBR1, CYP2B6, CYP2C19, CAD, CYP2C9, BCHE, CYP1A1, CYP4F12, EPHX2, VKORC1, CYP2E1, CYP2A6, CYP3A4, FPGS, FMO3, NR1I2, NT5C2, PCK1, CYP4B1

Column: srep23857-s1.xls-Table_S4-Unnamed_1
Caption: Supplementary Information
Genes (25): ATP8B1, SLC47A1, NAT1, SLC22A3, SLC47A2, ABCB1, SLC15A4, ABCG2, TSPAN1, SLC18A1, SLC31A1, EBP, SLC22A1, VAT1, CDC50A, ABCC2, SLC19A2, SLC17A3, SLC38A7, SLC22A5, SLC19A3, SLC67A1, SLC22A2, ABCB4, SLC38A3

Column: srep23857-s1.xls-Table_S5-Unnamed_1
Caption: Supplementary Information
Genes (16): GADD45A, MTBP, VASH1, HEPACAM, KMT2E, PRNP, SGSM3, DDIT3, GAS1, CGRRF1, GAS2, CGREF1, DDIAS, BRINP3, BRINP1, BRINP2

Column: srep23857-s1.xls-Table_S6-Unnamed_1
Caption: Supplementary Information
Genes (29): SIRT1, PRMT5, DNMT3A, CHD7, IDH2, HDAC5, CHD5, EP300, CHD4, BRD7, SMARCA2, DNMT3B, CREBBP, HDAC2, MBD2, KMT2C, KDM6A, BRD4, ARID1A, TET1, SMARCA4, MBD1, TET2, SMARCB1, IDH1, SRCAP, DNMT1, PBRM1, ARID2

Column: srep23857-s1.xls-Table_S7-Unnamed_1
Caption: Supplementary Information
Genes (315): LIG1, PHF1, CEP63, STUB1, SETX, MLH3, ALKBH1, CUL4A, UBE2D3, FAAP100, ABL1, GTF2H1, CHEK1, ZRANB3, ASCC3, MACROD2, ERCC4, RIF1, MPP7, PARPBP, USP10, WRNIP1, ERCC2, POLQ, SIRT4, EPC2, MGME1, PCLAF, TIPIN, UIMC1, RAD9A, RAD51, EMSY, CDK9, FANCI, FBXO31, TLK2, TIMELESS, ALKBH2, NONO, CCND1, RTEL1, KIN, FEN1, EXO5, UBE2A, SMG1, EID3, POLL, MED1, ATM, POLH, FANCA, DNA2, RPA1, ZNF385A, TREX2, SHPRH, TTC5, LIG3, CUL4B, POLB, MSH2, TFPT, UCHL5, MUTYH, SPRTN, PNKP, ERCC1, ABRAXAS1, FTO, XRCC4, INTS3, UBE2B, ATRIP, DTX3L, DTL, RAD52, MACROD1, PIF1, RNF169, UBE2N, FAN1, CDS1, INTS7, PPP5C, CLSPN, PARP9, INO80E, HAP1, PCNA, NFRKB, FANCB, XRCC2, EXO1, RPA4, RHNO1, VCP, FANCF, NUAK1, RPA3, RBX1, DCLRE1C, PRPF19, MDC1, ERCC6, HIPK2, USP47, PTTG1, MMS19, SMARCAD1, SMC6, RAD51B, APTX, RRM2B, INIP, JMY, SMC1A, MCRS1, SFPQ, NBN, INO80C, CEP164, NHEJ1, DDB2, LIG4, BRSK1, FANCM, MAD2L2, RAD18, GEN1, EYA4, BCCIP, TDP2, UBE2W, FNIP2, CDC14B, UVSSA, PAXIP1, MPP2, TDP1, FANCG, MCM9, H2AX, TICRR, YY1, PLK3, APEX2, RAD51D, CDH1, NEIL2, SPIDR, XAB2, SMC5, POLK, XRCC1, TOPBP1, XPC, RAD17, BAZ1B, NSMCE3, MAPKAPK2, EYA2, ZMAT3, RAD23A, TOPORS, HERC2, PSME4, IKBKE, RAD51C, FAAP20, DCLRE1B, PRIMPOL, REV3L, ACTR5, MUS81, GTF2H4, BARD1, NSMCE4A, MCM8, RAD54L, MLH1, EME1, GADD45A, ATR, SFR1, XRCC5, POLE, SWSAP1, USP1, OTUB1, RAD54B, SSRP1, SUPT16H, NABP1, TAOK3, UBE2T, SLX4, INO80D, TLK1, CLOCK, RAD50, TRIP12, RUVBL1, EYA1, BRIP1, CHAF1B, NSMCE1, NTHL1, BACH1, TONSL, FANCD2, PRMT6, EYA3, RAD23B, UBR5, ERCC6L2, TAOK1, CHD1L, XPA, BRCC3, DDB1, BABAM1, E2F7, RAD51AP1, HUWE1, INO80, FAAP24, POLM, APBB1, ERCC8, AP5Z1, FANCE, BRCA1, CDK7, HUS1, MBD4, NSMCE2, USP28, PSMD14, PRKDC, USP3, NPAS2, PMS2, MRE11, ATRX, APEX1, PARP1, USP7, EGLN3, CETN2, POLN, RBBP8, ACTL6A, WRN, NEIL1, ALKBH3, ERCC3, RECQL5, SMC3, RUVBL2, DCLRE1A, CINP, ATF2, RAD1, REV1, CCAR2, MORF4L1, BRCA2, FANCC, ATMIN, ZFYVE26, GTF2H5, POLI, PALB2, ACTR8, MSH6, PMS1, UNG, SMUG1, RNF8, SPDYA, ATAD5, MORF4L2, ERCC5, OGG1, CHAF1A, FANCL, BABAM2, SETMAR, RPA2, FZR1, ZSWIM7, AEN, FOXM1, APLF, MCTS1, MPG, SWI5, STK11, RFWD3, RAD21, NEIL3, BRD4, RNF168, MGMT, MSH3, CDK2, FBXO6, AP5S1, XRCC3, FMN2, CHEK2, NABP2, TP53BP1

Column: srep23857-s1.xls-Table_S8-Unnamed_1
Caption: Supplementary Information
Genes (115): MAP2K5, MUSK, NTRK2, EPHB3, BMX, PDGFRA, TEK, TTK, ERBB2, EPHA1, EPHA4, FGFR3, DYRK4, DYRK3, SRC, EPHA2, NTRK3, FER, NTRK1, WEE1, ALK, DSTYK, TYRO3, DYRK2, CSF1R, DYRK1B, INSR, PTK6, MAP2K1, ROR1, JAK1, DYRK1A, ABL1, EPHA6, IGF1R, FES, TKT, EGFR, LMTK1, STYK1, EPHA7, INSRR, TESK2, YES1, ROS1, EPHA10, NEK1, WEE2, MAP2K2, ABL2, DDR2, PTK2, BAZ1B, EPHB4, ITK, MAP2K4, FGFR4, MERTK, EPHA8, TESK1, CLK1, JAK2, RYK, AXL, EPHA3, SYK, FLT4, BTK, MST1R, RET, TNK1, CLK3, KDR, ERBB3, CLK4, CLK2, TXK, FGFR1, MET, LYN, TNK2, FRK, KIT, FLT3, TIE1, TEC, ERBB4, PRAG1, EPHB1, FLG, CSK, TYK2, EPHA5, BLK, HCK, FYN, EIF2AK2, ROR2, PDGFRB, MAP2K3, FGFR2, MAP2K7, PTK2B, JAK3, DDR1, MAP2K6, PEAK1, LCK, EPHB2, MATK, FLT1, SRMS, ZAP70, FGR, LTK

Column: srep23857-s1.xls-Table_S9-Unnamed_1
Caption: Supplementary Information
Genes (159): SLC5A8, RASL10A, PTCH1, PHLPP1, WT1, DLEC1, C10orf90, DMP1, LZTS1, RECK, PYCARD, REN, TP63, CREBL2, CADM4, PLEKHO1, ATM, WWOX, EXT2, MAFB, TSC1, LATS2, RASSF2, PYHIN1, PDCD4, ZMYND11, CTCF, ING1, PRKCD, MN1, EPHB2, FLCN, RASSF5, DMTN, PALB2, BCL10, PRKCI, CDK2AP1, DLC1, FAM120A, VWA5A, EPB41L3, MFHAS1, CDS1, EFNA1, RPS6KA2, RASSF4, PTEN, LIN9, DAB2IP, AGAP2, RASSF1, GSDME, BRCA1, TUSC2, LGR6, BIN1, PML, XAF1, SMARCB1, TCHP, NEURL1, BRD7, TET2, PBRM1, ARHGAP35, MLH1, STARD13, KANK1, PINX1, KCTD11, UFL1, BUB1B, NPRL2, TRIM24, TP53, DMBT1, ING4, ARHGAP20, NDRG2, KLK10, MSH2, STK11, RB1CC1, TP73, CDKN1C, IRF1, PHLDA3, FRK, BAX, RBL1, FH, ERRFI1, RAP1A, MUC1, MAPKAPK5, CDKN2A, PAF1, CDC73, CHD5, SUFU, MCTS1, HTATIP2, RBMX, TSC2, RBL2, MUTYH, DIS3L2, EXT1, FHIT, CYLD, BRCA2, FES, PNN, DAB2, CHEK2, LATS1, SASH1, TXNIP, TMEM127, MAF, AXIN1, PHLPP2, PRR5, ZBTB7C, LIMD1, AIM2, VHL, CADM1, RHOB, PLPP5, PMS1, APC, HPGD, ZDHHC17, NKX3-1, PMS2, CDKN2D, BRMS1, MTUS1, HIC1, PLEKHG2, FEZ1, XRN1, DMTF1, NF2, EGFR, CAVIN3, MCC, NF1, BANP, SIRT4, SIK1, PLK2, TEP1, CDKN2B, DCC, FYRD1, MTSS1

Column: srep23857-s1.xls-Table_S11-Supplementary_Table_S11
Caption: Supplementary Information
Genes (1651): MINK1, CHL1, CDK13, ATP10A, TTL, DNAH8, TGFB3, PDGFB, PCM1, PTPRU, LEMD1, PIP5K1A, RET, ILK, FZD1, PSEN2, ITGA7, VAV1, SMAD7, ITPR1, SIX4, MCL1, MRTFA, SLC60A1, FMN2, FOS, ZNF423, PIP5K1B, RPTOR, IFNA2, IL1RN, ASPH, FGR, CCR1, PLK2, MST1R, SMURF1, BTK, TNRC6B, ABI1, MAP2K1, ADAMTS19, NUP214, SDHB, BCL6, CSNK2A2, EGFR, TSSK6, STK17B, N4BP2, MYLK3, COL3A1, PRKCB, CASP3, MKNK2, SPAG8, RAPGEF2, FANCI, TLR7, MKRN3, NR3C1, WEE2, CDK6, TNFRSF11B, DST, LMNB2, EDN1, SSX1, CTBP2, ARID1A, HBD, GPR87, ADAM28, CASP2, NEK4, PCSK7, CHEK2, FANCB, BCR, CAMK2D, PDIK1L, RIPK3, RHOA, FANCG, PHKG2, TNFAIP3, ITGA10, PAK1, ITGA5, TMEM123, MYD88, IKZF1, TSSK3, OLIG2, WNK3, HMGA1, NPR1, ELAVL1, TNN, LDHA, LTBR, RARB, TMPO, THRSP, MMP20, ELF4, CNBP, NFATC1, RIOK2, FBN1, BLM, NF2, CARD10, NLRP1, CPAMD8, DKK1, FASN, DYRK2, RPGRIP1, FBN2, WNT1, NEK3, MAP3K6, MAP3K12, MMP8, THRAP3, RPS6KC1, RHEB, GPHN, ABCA3, IL21R, SMURF2, NRAS, MAMDC4, CDC34, ARAF, PKMYT1, IL1R1, MAP3K4, TP63, POLG, TNFRSF8, LNX2, TNFRSF9, HSPB8, TFEB, PIK3C2A, TCEA1, HDAC3, PIP4K2C, PAX3, ADAM18, TLE1, CSPP1, NIPBL, TRIM33, SDHD, NEK10, JAG1, STRADB, ALS2, RAD50, RPS6, INPP5D, KMT2C, TPO, MDM4, TNFRSF18, MAML2, DDX10, PBX1, TRIM36, PXK, RGS22, P4HB, FGF2, RXRA, TRAF6, BAX, CYB5R4, KDM5A, LMO2, ALPK1, SGK2, TGFBR1, IFNG, ARFGEF1, KRAS, CDK10, HOXD10, BRD2, TNFRSF1B, RAP1GDS1, PKDCC, HOXA13, BMPR1A, CCNA1, CXCL12, DTX1, MAF, NLRP6, FSTL3, TNFRSF10B, DICER1, NCOA4, IFNB1, MEN1, PRAME, MYH10, SERPINA12, EIF2AK3, TESK2, CDKN2B, KPNA5, ELK1, MAPK13, ETV4, TNF, PIK3CG, STKLD1, TRPM6, CYP1A2, TRIB1, NLRP3, TRIP11, PDGFA, TLR3, SULF2, NF1, MUTYH, ADAMTS2, HASPIN, GRIK1, TOP1, PLK3, CLK3, LIMK1, MAPK12, PIK3R2, CCNE1, RBM15, LATS1, IL1R2, BAK1, PSKH2, PRKAR1A, PRPF31, FBLN5, CNTN5, ATF2, MATK, GAK, PRKACA, HDLBP, TGFBR2, HGF, TNFSF11, H4C9, GPR183, MAP4K1, CAMK1D, JAK1, MTCP1, CAMK2G, INPP4B, WAS, DYRK3, RPS6KA4, MMP9, MARK2, TSC1, ATP11A, NEK5, NR2F1, VDR, COL18A1, ADAMTS20, CDH2, PAK2, EPHB6, KLK7, CDC25C, PRKD3, DAB1, FANCD2OS, ZFYVE9, PDK3, BRD3, TEX14, SP110, PHIP, ERN2, AMER1, WLS, EIF4A2, SRPK2, GSDME, PATZ1, CCL4, PBK, CHEK1, FOXO4, STK3, YWHAQ, DBF4, SMAD2, DSTYK, UNC79, MYLK, CASP1, MYBL2, HUNK, ING1, BNIP3, PLD1, EWSR1, OLFM4, PDZRN4, CDK12, KSR1, TCF3, FBXW7, MDM2, CSF1R, NUTM1, MAP3K10, CSNK1A1L, PRKG1, BRCA1, NCOA1, REM1, PCP4L1, C11orf65, MYCL, ITGB1, BTRC, PLAG1, TENM1, FYN, GUCY2F, ARHGEF12, DLL4, FLCN, CARS1, CDK1, DLC1, FLI1, TFRC, AKAP6, NYNRIN, MCF2, FANCM, MTUS2, RPL22, KIAA1549, JAZF1, STRN4, COQ8A, SPTAN1, CDK18, CHIC2, PRKCA, FOXP1, MAPK10, XPO4, VDAC1, ATP13A5, AXL, LTO1, ABL1, XPO5, CYP1B1, AKT1, MAX, MAP3K5, ANGPTL4, CDK14, BIRC5, ORMDL3, BRD4, CDC25A, STK10, TRIM37, TOP2A, SLC29A1, VCPIP1, TNKS2, HMGA2, ACOXL, MUSK, PICALM, SMARCB1, CDC42BPA, CDC42BPG, TGFB2, ACVR2A, MYH11, KMT2A, MSI2, MYT1, RUNX1, GRK1, LIMK2, DAPK2, BTG1, SOCS3, IL17RD, HDAC2, CBL, MAK, SRSF3, MAP4K2, PIK3CD, PRKD2, INHBA, CXCR4, MAP3K9, PMS1, TRPS1, RASGRF2, NR4A3, NUP153, APAF1, TCF12, NSD1, EPS15, ACVR1, MYO18B, NTRK1, ZNF331, AFF4, EPHB1, KAT7, PRKCZ, SERPINB1, CCND2, VPS13B, CLTC, ZBTB16, IL2, MIEN1, CD160, CCL3, LRP1, AMHR2, FBXO43, SPEG, MAP3K8, RPS6KL1, RCBTB2, LRP6, CCR4, HDAC8, TRPM8, MAP3K2, RPS6KB2, PAXIP1, WIF1, NDUFA3, SOX10, NACA, TFE3, MLLT1, BRCC3, CERT1, NFKB1, LMTK2, FFAR2, PARP1, MEF2A, RECQL4, MBIP, NOTCH4, MYH1, BAP1, USP6, B3GALT6, TPH1, HIPK3, ERCC2, SKIL, PRKACG, BCL7A, RPS6KA6, GAB1, LAMA1, GHR, ARHGAP26, PPP3R2, RGL4, NR1H2, BAG4, ID1, ZNF384, ISG15, ITGAV, PIP4K2A, CYP19A1, SEMA3B, TWF1, ROCK1, MLLT11, KNL1, AKAP9, GRIA3, VEGFC, TRIB3, FGFR3, ACVR1C, STK38, CACNA1F, PDK4, CDKL1, SDHC, STAR, ZNF497, DIABLO, PRP4K, SRPK1, MET, LIFR, MARK3, TESK1, SLC14A1, FPGT, TRIM42, OR2L13, KDR, MYCN, EIF2AK2, CCL5, COX6C, MAPKAPK3, SLC22A3, SIRT1, UHMK1, ACKR3, PDK2, RALBP1, TLR9, GOLPH3, HIPK1, ERBB3, STK35, GRB2, BIRC6, JUND, GCK, CTSV, PKN1, PHOX2B, STK17A, VHL, ROS1, CLK2, GRB7, MELK, MCM4, PPP1R3A, KDM6A, SLC6A8, UBR5, AXIN2, FANCL, LCK, SOS1, SCYL1, FLNB, DHFR, INSR, RGL3, TPM4, FANCA, AFF1, BCL2, MAFB, PSEN1, MAPK11, ECM1, BCKDK, PRKCD, PEX5L, EIF2AK1, TET2, LRRK2, PIM1, STK32A, FLNA, ITPR2, VRK3, PDPK1, MSH6, ROR2, CDH11, CTSL, PEAK1, CRKL, NAV3, PPM1E, SP1, IDH2, CNTN6, CSNK1G2, NFKB2, PPARGC1A, MALT1, VRK2, PIM3, TIE1, JAK3, TPR, RARA, TFR2, NLRP10, CHN1, NTSR1, HSP90AA1, STK31, CASP9, TOX3, GRAMD1B, ZNF608, LTBP3, CARD14, TFDP1, ARHGAP29, PLCG2, CDK15, CBFB, LRRC2, NUAK1, TRIB2, CDK7, TNNI3K, FCGR2B, FRS2, GSK3A, UBE2O, STK25, ADK, ATIC, IKZF3, RPS6KA5, PAX7, LCP1, WNK2, KLK3, ULK1, FIP1L1, GRK5, BGLAP, CASK, PLCB2, PIK3R1, SCARA5, OMD, RELA, SKP2, FANCC, DAPK1, NEK1, CDKN2A, ACSL6, LASP1, WRN, ERCC4, SMG1, PLK1, RANBP9, NOS2, CCNB1, NLK, ZMYND10, CASP6, CSNK1E, CLK4, SHC1, TNFSF10, JUNB, FGFR4, LMNB1, NSD2, BCL2L2, RYK, HIPK4, FCRL4, TAB1, MECOM, VRK1, STK33, PTPRT, CACNB2, IL2RA, MLF1, LAMP1, TP53RK, LRRC7, EGF, GPC3, BRSK2, TFG, MAPK6, RARG, AFF3, HIPK2, FAAP20, CARD9, GTSE1, ICAM1, DDB2, SUFU, MED13L, NEK7, CCDC50, ARNT, CYP2B6, FGF1, IRAK3, BCL9, ITGB8, MKNK1, TXK, KLF6, GADD45A, RASA3, RAF1, CSK, SHISAL2A, CARD11, TIAM1, DFFB, DCLK3, ZNF217, RPS6KA1, HNF1B, IRS2, PRKACB, MAP4K4, FANCF, MAP2K5, TNFRSF17, ELL, CDK3, BLK, ADCK5, NOVA1, NRBP1, CDK20, TAF1L, TEK, PRKCI, BICRA, HDAC4, WHR1, CDC7, EHBP1, PRG4, MAP3K11, SBK1, DYRK1A, ADHFE1, CCNT1, TMEM74, SS18, TCERG1L, ATRX, CHD9, TLR4, GLG1, PTPRD, PPP3CC, SYK, CHUK, CSMD3, STIL, DOCK3, MSH2, PSKH1, CCR6, KTN1, PAK5, RHPN2, ADAMTSL3, STRADA, SOST, MAPKAPK5, NTRK2, PSIP1, CNTN1, MAP3K7, CCNA2, MAPK4, CAMK2B, DDR1, ATP8B1, DDR2, FOXO1, TUFT1, DXO, STK39, NTRK3, STAT5B, KALRN, PI4K2A, HSP90AB1, BMF, AIFM3, ADAM29, PI4KA, PKN2, FLNC, ALPK2, CD79A, TOP2B, KAT6B, LRRIQ3, ROBO2, HDAC1, RPS6KB1, PRKCH, RALGDS, ADCK2, EPHA10, WT1, ERBB2, ENHO, CTSS, CCDC6, IRS1, CLTCL1, MLKL, ETV6, ETV5, FGFR2, PCDH15, AKT3, NUP133, OBSCN, PLCG1, NKD2, CPNE5, NEDD8, EPHB3, SULF1, TLN1, SLCO4A1, YES1, PLEKHA5, PTK6, IL6ST, ULK3, CYSLTR2, CNTRL, SRC, CXCL10, EML4, STAT1, TNFRSF13C, PAK4, FURIN, CAMK4, TRAF2, THBS3, ERCC3, TMEM200A, TFPT, TAOK3, RGL1, TRIM24, DLL1, PDCD1, PIK3C2B, HOXD11, CAMKK2, BMP2K, RPN1, SH3GL1, HOXA11, EDNRA, ZAP70, CDC42BPB, PDGFRA, ACVRL1, ZFP69B, GRK3, GLYAT, ESR1, CDK2, DEK, PIK3CB, BRDT, GNAS, CDC42, MARK4, IL1B, CSNK1D, EIF3H, MARK1, MYO3B, IL1A, YAP1, MTMR11, AXIN1, GRK7, CDK8, NBN, MAPK14, UNC13C, EIF4EBP1, PKN3, RICTOR, BMP4, CHD8, RALB, TWF2, EIF4A1, SPP1, MGA, GATA2, NUAK2, PSMA4, POMK, CRP, PIP5K1C, SCD5, ABCC3, LYL1, EPHB2, MAML1, CXCR1, FAS, TOPBP1, MFSD2A, SERPINB4, NPR2, EPHA3, PRDM16, MSH3, CDK11A, OR4E2, NGFR, GUCY2C, MSH5, CDK5, CLP1, CYP3A4, SBK2, CYP17A1, FGF19, LHFPL6, PHKG1, ADAM12, STAT3, HSPA1A, DMPK, GPR119, CTNNA2, XIAP, CDKN1B, MAP2K4, SNAPC5, SNRK, WNK1, TTN, JAK2, REL, IL18BP, RNASEL, ACVR2B, MAST3, MAPK3, PTK2B, LETM2, GPR137, CUBN, PREX2, ALDH7A1, HNF1A, E2F1, STAC2, FER, HOXA9, CDK16, RIMS2, HERC2, TBX18, HSF1, RBPJ, NUMA1, CDK4, CREBBP, CEBPA, ERBB4, CDX2, ANKK1, ITK, STK26, SRPK3, RPS6KA3, SDCCAG8, GUCY1A2, BIK, MPL, PASK, PIKFYVE, CASP7, PIM2, ERLIN2, SOX11, CAMK1G, TAB2, MAST1, TNK2, IRAK4, DDX6, NFIA, CHD1, POU5F1, LPP, ITGB4, EPHB4, PPP3CA, CLPTM1L, CDKN1A, MAP3K13, SUZ12, EDNRB, FRAT1, NIN, AAK1, EPHA7, DDX1, ROCK2, MTCL1, CASP4, GLI2, SOCS1, PMAIP1, EIF4B, CHD5, CCND1, CDKN2C, CYCS, RABEP1, NEK2, EIF2S1, ERN1, FANCD2, TNFRSF1A, NEK9, ROR1, IGF1R, P2RX7, NEK6, ASH2L, MITF, PGAP3, RUNX1T1, STYK1, PI4KB, PPP2CA, MNX1, PPARG, PAQR4, PTPN11, PINK1, HLF, FH, LMTK3, GRK4, BAG6, TAF15, TEC, JARID2, BRF2, MMP2, FLT4, PPARD, NPAP1, BIRC3, BUB1B, GUCY2D, MAST2, BUB1, CIC, AMZ2, GMPS, UBE3B, TRRAP, HSP90B1, TPPP, MAPK8, AURKB, ATG9B, GOPC, AKAP12, TSSK2, MAPK9, MAP2K3, CFI, ATR, BAD, INSRR, PIGU, CDK17, SGK1, MPPED2, NEXMIF, TYK2, HSPA1B, TLX1, ATF1, GNAQ, SET, TERT, WDHD1, TTBK2, ESR2, CATSPERB, PPP3R1, NCAM1, SLK, IDH1, CTLA4, NPRL2, LIF, CRTC1, ABL2, MTOR, ASPSCR1, SMAD4, CCDC170, SS18L1, TBCK, SRMS, ULK2, PAX5, PRCC, IKBKB, NCOA2, FOXO3, TAOK2, LSP1, ADGRB3, PGR, NOTCH2, RGL2, FEV, SEMA5B, ARHGDIB, HDAC6, PTK2, PDCD11, MAST4, APBB1IP, CTTN, KSR2, XPC, PCNA, PLAT, FHIT, CD40LG, MYH9, HECW1, DYRK1B, CHRNB4, TNIK, HCK, RAG1, TSHR, DUSP6, APC, GSK3B, CYP27B1, RIPK2, MAP3K20, CSPG4, BRAF, MAP2K7, BCAR1, AFDN, PRKDC, SSX4, CSF3, NUDT10, ADARB2, TCF21, DMAC2L, IKBKE, RSKR, EIF4G1, ETV1, CSNK2A1, LMTK1, COPS5, DACH1, ADGRG4, BMI1, DGKG, ROBO1, ACACA, LMO1, NDE1, NEDD9, DYRK4, COA3, CHRNA5, SBDS, EEF1D, TAOK1, DVL1, STK40, PML, TRIO, RBL1, MERTK, CAMKV, ADGRB1, PRKCE, TRADD, MAGEB16, NCAPD3, EPHA4, MN1, PPARA, TG, NEK8, SCRIB, HOXC13, FRK, YWHAH, ESS2, TNFRSF13B, AKAP4, DAXX, TRIM67, SIK2, WBP4, RALA, EP300, CSNK1A1, PALB2, GH1, PNMT, TBK1, PPP3CB, FSCB, SORL1, TSSK4, HNRNPA2B1, SCYL2, CDH1, CDKL4, GRK2, TNFRSF12A, EPHA2, DGKB, WNK4, ACACB, MAP2K2, STK32C, SCD, PIK3C2G, MAP3K1, PGGT1B, MAPK8IP2, PER1, MRE11, RANBP17, RBBP8, GCNT2, CDC5L, MAP4K3, NR1H3, WEE1, GOLGA5, TP53, MAPKAPK2, GNRH1, PRKG2, HOXD13, BID, PAWR, GRK6, MIF, RIPK1, RBL2, NKX2-1, FGF4, TRPM7, MAP3K19, SLC45A3, COQ8B, SMO, STK32B, NRBP2, TLX3, MYB, STK36, TAL1, PRKAA1, URB2, TSSK1B, DFFA, DPYD, PRKAA2, CSF2, MUC1, ULK4, TIMP3, MAPKBP1, PTTG1, RIOK1, PRKAR1B, FASLG, EIF2AK4, PIP4K2B, CCR5, IRF4, FGF20, TNFRSF4, AURKC, EEF2K, NCKIPSD, MYLK4, ACVR1B, RHOH, CSF3R, VEGFA, FBXO11, DCLK1, CREB1, TGFB1, CDKL2, EPHA6, DCLK2, GAS7, BMX, TLK2, TGS1, MLLT3, ALK, EIF4E, LGR5, TAL2, NUDT11, AIFM1, DNMT3B, LRGUK, EPHA5, ITIH6, SLC22A15, RAB15, LDLR, CTDSPL, TNK1, CMC4, CTNNB1, SPEN, CCND3, OMG, PXN, GRIN2A, PDK1, NFKBIA, CSNK1G3, GLYATL2, FADD, PKHD1, ADCK1, EXT1, PRRX1, TPM3, EIF5A2, FKBP1A, ERG, SMAD3, TRIP13, SACS, EPO, PORCN, LRRK1, CYFIP1, PRAG1, TP73, F12, PRKX, PTPN22, TTBK1, NUP98, BCL3, RAC1, ADAM22, RIF1, TACC3, TP53BP1, CSNK1G1, PAFAH1B2, STAG3, LYN, ERCC6, KCTD14, HIF1A, VEGFD, SRF, TLK1, SOX2, GATA1, ZNF276, MLLT6, BMPR2, SIK1, ELN, SMARCA4, PTPN1, NSD3, CDK19, SPRY2, NOTCH1, KDSR, CDK11B, EPHA8, CD79B, RAD51, TTK, SFPQ, ADAM17, MMP1, STK16, CDKL5, DIP2C, C1QTNF12, RASA1, BCL2L11, FLT3, JAG2, BRSK1, BRIP1, STK24, NRK, ZNF521, HSPA4, BCL2A1, PIP5KL1, OGG1, BLNK, CASP10, XPA, LRP1B, ALPK3, ZNF668, HIP1, CXCL9, PIK3CA, PLPP5, HOXC11, CAD, SETDB1, CLPTM1, PXDN, POU5F1B, CYP24A1, MYO3A, KIT, RB1, CD44, ABCC4, PSENEN, EIF3A, STK4, RPS6KA2, CIT, MCM3AP, MAML3, STAT6, TCL1A, TOX, PLK4, CAMK2A, CD40, IRAK2, CCNG1, PDE4DIP, PRKCQ, POU2AF1, NPM1, CASP8, GPR141, RUNX2, CLK1, SIRAL2, AR, STARD3, MAP3K3, COL14A1, GRIN2B, CREB3L2, ARHGEF10, DDIT3, CEP43, KCNH2, FNBP1, STK11, PABPN1, TET1, CHRNA3, HSPB1, DRD2, ATM, RIOK3, FNTA, CDKN2D, IRAK1, BRCA2, MAP3K14, BCL10, SMC2, COL1A1, FES, ZMYM2, BIRC2, CDC73, PTEN, CYLD, PAK3, LZTR1, PARP9, MAP2K6, TOE1, LMNA, PTGS2, RIPK4, ITGB6, SHH, MYLK2, DNMT1, NEK11, PTCH1, MLLT10, NUP210, FOXE1, BCL2L1, TBX22, CDH3, NGF, MOS, MSMB, MAPK1, PTK7, SGK3, AKT2, BCL11B, FUS, HMMR, LATS2, NOS3, CILK1, TRIM28, RAD51B, RFC4, FGFR1, BMPR1B, FLT1, CXCR2, CIITA, ADAM10, SNX19, CAMKK1, PTCH2, IL3, RNF130, SP140, CTBP1, SCYL3, PAK6, MAPK15, LTK, NCOA3, DAPK3, ERCC5, PRKD1, PNCK, CCNB1IP1, STK38L, FANCE, FN1, HORMAD1, RRM2, NPAT, BOK, ERC1, MSN, RASGRF1, FMO4, EPHA1, HRAS, HAPLN1, PIK3R4, ARHGEF7, HNRNPH1, CDK9, OXSR1, MAP4K5, PDGFRB, PMS2, DBN1, JUN, STAT5A, NONO, HEPH, PTPRC, AURKA, F8, NOTCH3, CBFA2T3, MLH1, ADAM32, EIF2B5, EIF5A, KAT6A, CDKL3, IL1RAP, TAF1, TYRO3, ANAPC5, RAD21, SIK3, CAMK1, TSC2, OSR1, FASTK, MYC, PI4K2B, IGFBP5, ASTN1, LRP2, EXT2, AGAP2, MASTL, PIK3C3, ADAMTS18, PHF3, SSU72, PAX8, MAPK7, GLI1, TMPRSS2, PRKCG, BCL11A, GLI3, PAPPA
